Paper: PMC6885879
Gene lists read by software from the paper's tables and supplementary files (Rummagene). Names were converted to human gene symbols, whatever the organism studied; row order is not kept.

Column: CAM4-8-7469-s001.docx-1-Gene
Caption: respective Institutional Review Boards. The detailed information for all samples is shown in Table **S1**  Click here for additional data file
Genes (8): NAF1 TERT RTEL1 ZNF208 ZNF676 STN1 ACYP2 CTC1
